Source: Rummagene, which extracts columns of genes from supplementary tables. Genes are given as human symbols even where the study used another organism, and not in the table's order.

Genes (6): LMNA ERMAP PC GC BGLAP ASAH1
Column: antibodies-09-00032.nxml--Tumor_Type
Caption: breast cancer cells that express approximately 2 × 106 receptors/cell and are considered high (**Table 1**)  Cell lines based on HER2 expression levels studied for internalization and accumulationACIDCDuc.CaMLCaPCOCGCSC

Paper: PMC7551051
